Paper: PMC10781498
Gene lists read by software from the paper's tables and supplementary files (Rummagene). Names were converted to human gene symbols, whatever the organism studied; row order is not kept.

Column: aging-15-205334-s003.xlsx-Supplementary_Table_2-Unnamed_1
Caption: website (https://www.gsea-msigdb.org/gsea, Supplementary Table 1). A total of 134 copper metabolism-related genes were identified (**Supplementary Table 2**)
Genes (6): ABCB6, AP1S1, COX17, CYP1A1, PARK7, SLC31A1

Column: aging-15-205334-s003.xlsx-Supplementary_Table_2-Unnamed_2
Caption: website (https://www.gsea-msigdb.org/gsea, Supplementary Table 1). A total of 134 copper metabolism-related genes were identified (**Supplementary Table 2**)
Genes (10): AANAT, ADAM10, ANKRD9, COX17, CP, DAXX, PARK7, SLC31A1, SLC31A2, STEAP2

Column: aging-15-205334-s003.xlsx-Supplementary_Table_2-Unnamed_3
Caption: website (https://www.gsea-msigdb.org/gsea, Supplementary Table 1). A total of 134 copper metabolism-related genes were identified (**Supplementary Table 2**)
Genes (10): AP1B1, ATOX1, ATP7A, BACE1, CYP1A1, MT1A, SLC11A2, SLC31A1, SLC31A2, STEAP2

Column: aging-15-205334-s003.xlsx-Supplementary_Table_2-Unnamed_4
Caption: website (https://www.gsea-msigdb.org/gsea, Supplementary Table 1). A total of 134 copper metabolism-related genes were identified (**Supplementary Table 2**)
Genes (10): AOC1, ATP7A, ATP7B, CP, DAXX, MT1B, PARK7, SLC11A2, SLC31A2, TMPRSS6

Column: aging-15-205334-s003.xlsx-Supplementary_Table_2-Unnamed_5
Caption: website (https://www.gsea-msigdb.org/gsea, Supplementary Table 1). A total of 134 copper metabolism-related genes were identified (**Supplementary Table 2**)
Genes (12): AFG2A, ATP7A, ATP7B, BACE1, COG2, COMMD1, COX11, FKBP4, MT1E, PRND, SCO1, STEAP3

Column: aging-15-205334-s003.xlsx-Supplementary_Table_2-Unnamed_6
Caption: website (https://www.gsea-msigdb.org/gsea, Supplementary Table 1). A total of 134 copper metabolism-related genes were identified (**Supplementary Table 2**)
Genes (13): AOC1, ATP6AP1, ATP7B, CCDC22, COG2, COMMD1, CP, HSF1, MT1F, PRND, SCO2, STEAP2, STEAP4

Column: aging-15-205334-s003.xlsx-Supplementary_Table_2-Unnamed_7
Caption: website (https://www.gsea-msigdb.org/gsea, Supplementary Table 1). A total of 134 copper metabolism-related genes were identified (**Supplementary Table 2**)
Genes (7): AKT1, APP, ATP6V0A2, CCDC22, HEPHL1, LACC1, MT1G

Column: aging-15-205334-s003.xlsx-Supplementary_Table_2-Unnamed_8
Caption: website (https://www.gsea-msigdb.org/gsea, Supplementary Table 1). A total of 134 copper metabolism-related genes were identified (**Supplementary Table 2**)
Genes (9): AQP1, ARF1, ATOX1, ATP6AP1, COMMD1, HSF1, MT1H, MTF2, XIAP

Column: aging-15-205334-s003.xlsx-Supplementary_Table_2-Unnamed_9
Caption: website (https://www.gsea-msigdb.org/gsea, Supplementary Table 1). A total of 134 copper metabolism-related genes were identified (**Supplementary Table 2**)
Genes (8): APP, AQP2, ATP7B, DBH, FOXO1, MT1M, MT2A, SLC11A2

Column: aging-15-205334-s003.xlsx-Supplementary_Table_2-Unnamed_10
Caption: website (https://www.gsea-msigdb.org/gsea, Supplementary Table 1). A total of 134 copper metabolism-related genes were identified (**Supplementary Table 2**)
Genes (9): ARF1, ATOX1, CUTC, DCT, FOXO3, IL1A, MT1A, MT1X, SCO2

Column: aging-15-205334-s003.xlsx-Supplementary_Table_2-Unnamed_11
Caption: website (https://www.gsea-msigdb.org/gsea, Supplementary Table 1). A total of 134 copper metabolism-related genes were identified (**Supplementary Table 2**)
Genes (6): ALB, AQP1, ATP7A, BACE1, MT1B, MT2A

Column: aging-15-205334-s003.xlsx-Supplementary_Table_2-Unnamed_12
Caption: website (https://www.gsea-msigdb.org/gsea, Supplementary Table 1). A total of 134 copper metabolism-related genes were identified (**Supplementary Table 2**)
Genes (7): AQP2, ATOX1, ATP7B, F5, MT1E, MT3, STEAP2

Column: aging-15-205334-s003.xlsx-Supplementary_Table_2-Unnamed_13
Caption: website (https://www.gsea-msigdb.org/gsea, Supplementary Table 1). A total of 134 copper metabolism-related genes were identified (**Supplementary Table 2**)
Genes (8): ATP7A, CUTC, F8, LCAT, MT1F, PRNP, STEAP1, STEAP3

Column: aging-15-205334-s003.xlsx-Supplementary_Table_2-Unnamed_14
Caption: website (https://www.gsea-msigdb.org/gsea, Supplementary Table 1). A total of 134 copper metabolism-related genes were identified (**Supplementary Table 2**)
Genes (8): ATP7A, GSK3B, LOXL2, MT1G, MT1HL1, OR5AR1, SCO1, STEAP4

Column: aging-15-205334-s003.xlsx-Supplementary_Table_2-Unnamed_15
Caption: website (https://www.gsea-msigdb.org/gsea, Supplementary Table 1). A total of 134 copper metabolism-related genes were identified (**Supplementary Table 2**)
Genes (8): ADNP, APC, ATP7B, COX19, MMGT1, MT1A, MT1H, MT4

Column: aging-15-205334-s003.xlsx-Supplementary_Table_2-Unnamed_16
Caption: website (https://www.gsea-msigdb.org/gsea, Supplementary Table 1). A total of 134 copper metabolism-related genes were identified (**Supplementary Table 2**)
Genes (7): ATP13A2, HEPH, MT1B, MT1M, PRNP, SCO2, XIAP

Column: aging-15-205334-s003.xlsx-Supplementary_Table_2-Unnamed_17
Caption: website (https://www.gsea-msigdb.org/gsea, Supplementary Table 1). A total of 134 copper metabolism-related genes were identified (**Supplementary Table 2**)
Genes (5): APP, MT1E, MT1X, PRND, SCO1

Column: aging-15-205334-s003.xlsx-Supplementary_Table_2-Unnamed_18
Caption: website (https://www.gsea-msigdb.org/gsea, Supplementary Table 1). A total of 134 copper metabolism-related genes were identified (**Supplementary Table 2**)
Genes (5): AOC1, COX19, JUN, MT1F, MT2A

Column: aging-15-205334-s003.xlsx-Supplementary_Table_2-Unnamed_19
Caption: website (https://www.gsea-msigdb.org/gsea, Supplementary Table 1). A total of 134 copper metabolism-related genes were identified (**Supplementary Table 2**)
Genes (5): MAPT, MOXD1, MT1G, MT3, SCO2

Column: aging-15-205334-s004.xlsx-Supplementary_Table_3-Supplementary_Table_3_The_134_copper_metabolism_related_genes_used_in_this_study
Caption: GSEA website online with the keyword “copper” and identified 14 copper metabolism-related pathways containing 1**3**
Genes (128): AANAT, ABCB6, ACR, ADAM10, ADAM17, ADAM9, ADNP, AFG2A, AKT1, ALB, ANG, ANKRD9, AOC1, AOC2, AOC3, AP1B1, AP1S1, APC, APOA4, APP, AQP1, AQP2, ARF1, ATOX1, ATP13A2, ATP5F1D, ATP6AP1, ATP6V0A2, ATP7A, ATP7B, BACE1, BECN1, C2, CASP3, CCDC22, CCND1, CCS, CDK1, COA6, COG2, COMMD1, COX11, COX17, COX19, CP, CUTA, CUTC, CYP1A1, DAXX, DBH, DCT, F5, F8, FKBP4, FOXO1, FOXO3, GPC1, GSK3B, HAMP, HEPH, HEPHL1, HSF1, IL1A, JUN, LACC1, LCAT, LOX, LOXL1, LOXL2, LOXL3, LOXL4, MAP1LC3A, MAPT, MCAT, MDM2, MMGT1, MOXD1, MT1A, MT1B, MT1E, MT1F, MT1G, MT1H, MT1HL1, MT1M, MT1X, MT2A, MT3, MT4, MTF1, MTF2, NFE2L2, OR5AR1, P2RX4, PAM, PARK7, PIK3CA, PRND, PRNP, PTEN, RNF7, S100A12, S100A13, S100A5, SCO1, SCO2, SLC11A2, SLC31A1, SLC31A2, SNAI3, SNCA, SNCB, SNCG, SOD1, SOD3, SORD, SP1, STEAP1, STEAP2, STEAP3, STEAP4, SUMF1, TFRC, TMPRSS6, TP53, TYR, XAF1, XIAP
